Source: Rummagene, which extracts columns of genes from supplementary tables. Genes are given as human symbols even where the study used another organism, and not in the table's order.

Genes (846): HES1, AMER2, GLIPR1L1, TXNL1, RASSF10, ILDR2, PSAPL1, COPS7A, MLKL, LIX1, TTYH2, SLC16A12, TNNI1, FUT1, NAV2, ELMO3, GLIPR2, H2BC7, TRPV4, MBD3L2B, ARL4C, LRP8, ABCA4, CEPT1, CHEK2, MBD3L2, ALPP, LRWD1, FRRS1L, STX8, WFIKKN2, CDX2, GASK1B, PRRX2, TPRG1L, SLFN5, FBN3, RAB24, TRIM49C, CAV1, SGK1, TRIM49, DRC12, MAP7D1, FGF19, NT5M, ITIH5, NECTIN4, ATG16L2, ARHGDIB, KCNK6, LDLRAD1, SLC33A2, SMYD2, EIF4EBP1, ST14, ABCC5, AXL, USP44, RFC4, ACSS1, GDPD3, TPM2, H1-5, TSPAN11, TMEM54, CCDC92, NEFH, H2AC21, PDYN, RAB39B, TNFRSF8, CENPW, SLC6A17, PPP1R13L, MPC1, ATAD3B, JAM3, DMRTA1, PYGM, HINT3, GABRE, EPHB6, POU2F3, GATA3, MEIS1, GDF15, SSX4B, CLYBL, FANK1, INA, IFIT3, INO80D, STK25, PCK2, TFAP2A, CHAC1, TRIM64, TNFRSF12A, HSPA1A, RGS2, PTGS2, FARP2, SERPINB9, OTP, ANKRD33B, POSTN, WNT6, CRIPT, MYBPC3, AREG, ZNF786, STARD8, ELAPOR1, RIMS3, ZNF700, VAMP1, GATA2, ATP12A, COL1A1, WLS, NUAK2, SYNGR1, LARP7, ZNF558, GDNF, TENM4, SOCS3, ALCAM, NUPR1, CCDC60, MSX2, ARHGAP23, TLE4, CP, SDC1, PRODH, SOSTDC1, SOX12, CDX1, GRK3, STING1, PIGR, ZSWIM6, EXTL1, TCIRG1, H1-1, MYPN, HSPA8, DRC10, MYO6, SLA2, MYOM3, KIAA0930, MRGPRF, RRAD, KITLG, CD44, PARVA, C17orf58, WNT11, EPS8, HSD17B7, RASGRP4, P2RY6, NRK, CXorf49, TTC32, SLC6A9, CACNG7, TAC3, TUBA1A, VPS37C, TAGLN, ODC1, PPY, GAL3ST4, RPH3AL, GJB4, CDCP1, AARS1, COL7A1, PARD6G, CSRP1, PALB2, GARS1, LIMS2, CBX4, PSAT1, RAB36, FAM117A, ADA, NHLH2, ZNFX1, NEDD4L, ID1, CHRDL1, CCL25, LGALS3BP, RAB31, BTBD19, ELAVL4, MOV10, BIK, FOCAD, CAMKV, CLDN4, LARGE2, RGN, IP6K3, CPEB2, TRAFD1, NKG7, WDR76, GAD1, ALDH1A1, FBXO6, TEX19, FRZB, EME1, ITGB1BP2, LIMCH1, COL17A1, NUDT16L1, VAMP5, PLPPR2, HOXC13, SCN3B, GABRA3, LAMC2, BHLHE40, FNDC5, HSPA2, INHBA, ABCA1, FOXI3, MARS1, ATP5MC2, DRAM1, R3HCC1L, TRIB1, LY6E, SLC52A1, MRPS6, ODAD4, LFNG, F10, CARS1, FABP5, FBXL7, CST3, STK17A, CALD1, CLSTN2, C1orf21, TWIST1, RAB7B, HHIPL1, SLC2A1, TNFSF9, ZFP36L2, MICALL1, ANXA8, ANO4, ALPK3, H1-2, IRF7, TREM2, GPX4, FHL1, DACT3, SFRP2, HHIPL2, SLC5A2, SOX3, TRMT10C, NFE2, MINDY4B, H4C3, GH2, PCDHB8, SFN, XKR6, FOSL1, ARHGAP18, GSG1L, MAP4K4, NR5A2, SCGB3A2, SPON2, CEP120, AP2A1, ZNF214, SIL1, SDC4, PIP5KL1, TACSTD2, PRSS23, VASN, DEPP1, CNTD1, NKX3-1, CPXM2, CLDN10, PDLIM1, LGALS7B, PLK5, PTPN21, THEMIS2, TSC22D3, H4C16, SCARB1, PSMD14, IGF2, PDE4DIP, CCDC184, LY6D, GPRIN2, COL5A3, EFS, H2AC25, TSEN15, S100A6, ALPG, NOTCH2, RRM2B, SPNS2, S100A16, EXD3, TMPRSS13, G0S2, FGFBP2, TIMP3, H3Y1, PTAFR, NEDD9, SNAPC4, PHGDH, GPR155, ZNF337, PABPC5, ARSI, WBP1L, MYL11, FSTL1, FOXO6, PTCHD4, MAFB, SPIRE2, PLK2, NEXN, IGFBP4, PTP4A1, LILRB3, PPP4C, PRNP, PHLDA2, IFI35, SPP1, CHI3L2, OGFRL1, SERPINI1, EML1, KRT15, YEATS2, PXDN, PLD1, BAG3, RMND1, TP53INP1, KLF17, S100A3, H1-3, PFAS, PLXNA4, TMEM100, EIF4H, BLTP3A, FUBP3, RASSF4, FAN1, VWCE, OSBPL7, CRYBA1, GRK4, RGS20, COL5A2, DNMBP, TRPM4, UBASH3B, ANTKMT, MYO7A, SLC2A14, ABLIM1, PLAT, SACK1D, SOX15, SLC50A1, H2AC8, HNF4A, ELOVL3, H1-10, TP53I3, KCNN4, RAB37, DGAT1, MYOF, DNAAF2, PDGFA, TMEM109, LDLRAP1, CAV2, HOOK1, SLC4A11, PACS1, SUGP1, PRRG1, CEP126, PPP2R2B, GAST, ARHGAP45, CXCL14, RHBDD2, NKAIN4, PDHX, CAMTA2, PYROXD1, CCNA1, SERPINE1, JUN, GPR160, INHA, TJP3, USP18, HOXA1, SAT1, GPR87, RPS6KA1, CLCA2, LAMP5, EXOC7, ASS1, NAXD, PLD5, SLC38A1, IAH1, FOXL2NB, DGKA, MXRA8, GRK2, SLC7A11, KGD4, CTPS1, CDH4, TBXT, CRIP2, CHST15, FAM110B, ATXN2L, TMEM35A, SDC2, PRPF40B, ERBIN, TPRX1, ITGAL, GNG11, FBLN5, PROM2, CEACAM1, DCLRE1C, EGLN3, GJB5, ISL2, PPM1D, ADAMTS7, CAPNS1, PSTPIP2, SMARCA2, KRT17, C21orf58, H2BC1, TMEM129, NEFL, LRRN4, CEL, IL21R, PYY, ITGB2, POFUT4, CROT, TYMS, NCS1, H4C5, ZNF750, FIRRM, TNFAIP2, RAD23A, RAP2B, ETFDH, IDS, DPEP1, PYCR1, TUBA1C, ACTC1, GPC4, PRCD, PPP2R5B, CDKN1A, MISP, GLTP, ITPKB, OPLAH, CPAMD8, USH1G, AKR1C2, CSH2, PEAR1, TRIM64B, TBC1D23, HCAR3, SLCO1A2, IL32, TEX22, APEX1, H4C12, FAM89A, ST3GAL4, TNFSF15, RTP3, DDB2, RNF152, GNA14, CEBPA, SERPINB5, TNFAIP6, H2AC14, HAL, H4C11, DTNA, H2AC11, RGS16, TRIM43, TEK, DOCK2, KIFC3, SNX10, C12orf76, H1-0, TREML1, PTPRU, RND3, CCDC85C, PASK, VDAC3, PLPP4, G6PC3, PLEKHF1, S100A14, PKN1, MIF4GD, ZNF488, VPS26A, RNF144B, NGFR, ZNF345, CLMB, ANXA4, INO80E, ARMH2, DTX3L, ADRA2C, MAB21L4, DDIT3, NTS, CTDSP1, SSB, TAP1, AKR1C1, YTHDF3, ERN1, H2BC11, ARMCX3, COPA, FMOD, RDM1, PAN2, LGALS7, FLRT3, GREM2, PPM1M, SLC35F1, P3H2, UPRT, NOTCH2NLC, CPE, SP8, EVX1, TRIM49D1, ANKIB1, APOD, SLC43A1, SLC15A3, PADI3, CXorf49B, CCND1, EFNA1, TNS4, KAT7, WDR24, DDIT4, SSX4, MAL2, LBH, RBL1, LRRC20, PGM2, THBS1, PROK2, MBD3L5, PERP, KRT18, RTL9, CPM, SLC29A1, ELMOD3, NXT2, XPOT, PYGO1, TOX, ASNS, TEX14, TSPAN17, TMX4, RAB1A, GSKIP, NME6, CSDC2, H2AC13, IKZF3, ELP5, PAG1, GNPTG, NECAB1, ID3, PCDH17, MEAK7, CUZD1, PROCR, MFAP5, RHOB, HRK, EEF1A2, TRIM36, THUMPD1, HSPA12A, IFFO1, DOK5, KDM2A, SYT6, NKX1-2, KRTCAP3, ODAPH, ZNF578, IL1A, DNAJC17, HAX1, ALDH1L2, DNAJC5, LAPTM5, PRDM14, ZCCHC24, E2F2, HAND1, PITX3, EMC6, GPRC5A, ZFAT, GAL, INHBE, YEATS4, DQX1, ANXA1, TRIM43B, KDM6B, HNMT, TBL1XR1, RGCC, CXCR4, COX18, TNN, NPPB, FOXD1, ZSCAN4, RAMP1, METTL8, WDTC1, C19orf85, DIO3, FDXR, NOTCH1, RAI2, EZR, LRRC10B, JCAD, TIMM8A, FCGBP, SLC39A14, SLC39A4, ACSM3, MCOLN1, CCDC63, DNAI3, TNFRSF21, P2RY2, COL4A5, HR, TRPV1, TBX5, ENC1, DAPP1, TMEM271, CCN2, CRIP1, KLK6, C9orf85, ATP8A2, SULT1C4, NEK6, KAT8, UNC45B, RIMKLA, TRIM49B, LAMB3, LCN15, NIBAN1, USP39, RNF135, POU3F1, RD3, PDLIM7, SLC10A3, PEX39, BEX4, TNC, TRIM48, TYROBP, HNRNPA2B1, EDRF1, KRT80, KRT19, ADARB1, LIX1L, TMEM40, NR2F2, ISYNA1, SNAP25, SET, FAM20A, TP53I11, SLC38A5, ANP32B, EMP3, FOXJ1, RIC8A, TRIM49D2, NDRG1, NRP2, SFRP1, TM7SF3, SYTL2, SKA3, IKBIP, H2AC20, APH1B, CADM1, MRPL49, NUBP2, LDAF1, PMEL, KLHDC7A, CDO1, H2BC4, MANBAL, PYCARD, RTL5, GJA4, CLEC7A, TCFL5, ZNF597, B3GNT5, MATCAP2, GREM1, PRICKLE1, TRIM8, CMBL, TADA2A, ESYT3, PIR, EHD2, ATP6V0A4, TIMP2, ACTA2, SLC22A31, ADAM19, ING4, LHFPL1, CD3D, GM2A, EVPL, MGAM, OGT, ADM, CLEC11A, CLDN1, TRIB3, GABRD, ANK1, AHNAK, SPOUT1, TSGA10IP, HGH1, NACAD, DLX2, WFDC2, ELK3, B3GAT3, FBN2, SERTAD1, FIBCD1, ALDH7A1, PGA4, BHMT, TMCC2, RHOT2, PRR29, RASSF9, RFC2, DPYSL4, BGN, FOSL2, LUC7L, ARHGAP10, SLC25A19, SLC16A4, FRMD4A, RAB15
Column: 41416_2023_2247_MOESM3_ESM.xlsx-1_2102EP_CP-ens_gene
Caption: 1c. A complete list is provided in Supplementary Fig. S4 and Supplementary Data Set **S1**  Supplementary Data Set

Genes (841): SOSTDC1, RAB1A, PLK5, TSGA10IP, ALDH7A1, GPR160, VDAC3, ZFP36L2, H4C11, LAMP5, TRMT10C, TUBA1A, INA, PLEKHF1, YTHDF3, DRC12, TRIM64, CLEC11A, LARP7, DACT3, USP44, NUPR1, PLD5, NRP2, ZNF558, TREM2, MANBAL, LARGE2, DPEP1, FANK1, ZFAT, NUDT16L1, FOSL1, FOXJ1, PYROXD1, POU2F3, E2F2, TNC, ISL2, ODAPH, ZNF700, OGT, NFE2, MAL2, ADA, TP53I3, SERPINI1, TNNI1, TPRG1L, DTX3L, ANXA1, HAL, RTL5, RASSF10, FAM20A, ATXN2L, CHEK2, JCAD, UNC45B, KIAA0930, INHBE, HHIPL1, SET, ELK3, COPA, ANXA8, HHIPL2, KDM2A, DOK5, HES1, PDLIM1, RAB39B, TRIM49C, PARD6G, LIMS2, GLIPR1L1, GPC4, ANKRD33B, KLK6, GABRE, OGFRL1, PYGO1, RIMKLA, ATP8A2, VAMP5, H4C5, PTGS2, BGN, CLDN4, DEPP1, HAX1, SLC52A1, FNDC5, CDX2, FBN2, SLFN5, DTNA, H2AC20, CHRDL1, CDO1, TNN, POU3F1, CLMB, GAL, CLDN10, MGAM, PTP4A1, CACNG7, ARHGAP23, GAD1, SLC16A4, PAN2, EPHB6, MBD3L2B, FIBCD1, IL21R, HOOK1, TNS4, FLRT3, C1orf21, RAB37, TRIM49, CSDC2, KRT19, FAM110B, CAMKV, STK17A, NTS, RPH3AL, FOXL2NB, FBLN5, FOXO6, COL17A1, MLKL, WLS, TCIRG1, H3Y1, GJA4, PYY, MXRA8, TMCC2, TMEM109, LUC7L, TSEN15, SSX4B, ID1, HSPA1A, H1-10, CEBPA, EMC6, ITPKB, RRAD, ZNF578, TSC22D3, CST3, ZNF597, MISP, FCGBP, UPRT, SLC7A11, KCNK6, COL4A5, KIFC3, TBL1XR1, TRIM43B, NKX3-1, EGLN3, TMEM40, RRM2B, PPM1D, BIK, FDXR, EXTL1, H1-2, PYCR1, PEAR1, PRODH, WDR76, PRDM14, PLPPR2, ARHGAP18, RAMP1, IFI35, KAT7, TRIM49D2, ADAM19, TMX4, LRP8, MIF4GD, INHA, LDLRAP1, SERPINB5, GREM2, NAXD, R3HCC1L, H1-1, CEPT1, ATP12A, PROK2, AARS1, MEAK7, ODC1, SLC5A2, AKR1C1, PRRX2, CCL25, ASNS, TNFSF9, EPS8, MATCAP2, TREML1, VPS26A, STING1, CCDC60, KLF17, G0S2, RNF135, RAB31, PRRG1, GAST, EVX1, SFRP1, PPP2R2B, NKG7, TNFSF15, NECAB1, NME6, AXL, PSMD14, CRIPT, ALCAM, MBD3L2, RAB15, ST14, SAT1, SLCO1A2, ADM, FMOD, RMND1, ETFDH, NXT2, FRRS1L, MAB21L4, TP53I11, ZNF345, RD3, SGK1, ILDR2, TIMP2, P2RY6, MATR3, OTP, GJB5, CADM1, ALPG, LIMCH1, RAD23A, RIC8A, PPP2R5B, DIO3, CCDC184, NKX1-2, LCN15, METTL8, MYO7A, RNF152, NR5A2, GPX4, PLK2, TACSTD2, GPRIN2, TPRX1, AMER2, MT-ND1, RAB7B, B3GAT3, ARMH2, FIRRM, ING4, FGF19, SOCS3, SLC39A4, ASB3, PRR29, VWCE, MBD3L5, APH1B, TRPV1, RASSF9, KRT18, FUBP3, BAG3, ZNFX1, TRIM49B, CRIP2, GSKIP, FRMD4A, CTPS1, S100A16, TEX14, ANP32B, ID3, USP18, F10, H2AC25, CPEB2, GRK3, MEIS1, LRRN4, CEACAM1, S100A6, HOXC13, KAT8, SLC39A14, PPM1M, CLSTN2, HSPA12A, TAP1, ODAD4, DMRTA1, GDF15, MICALL1, PLPP4, PPP4C, LILRB3, XPOT, ELAVL4, NAV2, CENPW, EXD3, PFAS, LFNG, PERP, IGF2, MSX2, KRT80, PLAT, IKBIP, GRK4, RFC4, DDB2, CD3D, SYT6, CXCR4, NGFR, LAMC2, TM7SF3, TYMS, GPR87, CDKN1A, ARHGAP10, NOTCH2, ENC1, FAM89A, SLC6A9, STARD8, PRICKLE1, GPR155, LDAF1, RAP2B, PGA4, ABCC5, RGS16, PTPRU, SNAPC4, SMARCA2, PRSS23, ZNF337, ASS1, ELMOD3, RFC2, RTL9, AKR1C2, CNTD1, NEK6, CAV1, INHBA, KDM6B, CXorf49, KRT17, HGH1, IP6K3, AREG, TAC3, H2BC1, HSPA8, EFS, CAMTA2, FABP5, RIMS3, PDLIM7, SLC22A31, LIX1, AHNAK, LY6D, DRAM1, PCDHB8, KRTCAP3, POSTN, ERN1, CEP120, ACSS1, CHI3L2, GASK1B, PYGM, EMP3, NR2F2, THBS1, EHD2, C9orf85, H2AC11, DQX1, IFFO1, DGAT1, DLX2, JUN, MFAP5, LY6E, HAND1, ITIH5, TEK, TENM4, BHLHE40, SFN, ADRA2C, EIF4EBP1, PROM2, TRAFD1, ABCA1, HNMT, RGN, NCS1, LRRC20, ISYNA1, TAGLN, S100A14, FBXO6, TRIM48, PTAFR, UBASH3B, OPLAH, HRK, NRK, IAH1, GATA2, ANO4, CDCP1, ARHGDIB, ACTA2, PKN1, P3H2, CCDC63, SLC16A12, NOTCH1, THEMIS2, IKZF3, CUZD1, CLCA2, CDH4, PABPC5, CCND1, NEDD4L, CCNA1, YEATS4, ABLIM1, SLC15A3, IRF7, SLC6A17, FBXL7, SOX12, SCN3B, PDYN, RGS2, GLTP, TEX19, EDRF1, PPY, MAP4K4, SLC10A3, PIR, LRRC10B, LRWD1, MRGPRF, H2AC21, ANK1, FARP2, RASGRP4, ABCA4, H4C12, WDR24, RHBDD2, EML1, SPON2, H1-5, SOX3, CBX4, RNF144B, BLTP3A, RTP3, GLIPR2, ACTC1, SSX4, TCFL5, LHFPL1, H1-0, CCDC92, COL5A3, CAV2, DAPP1, TNFRSF8, SCARB1, FBN3, TMEM271, MYOM3, ZNF488, PADI3, ELMO3, XKR6, CRYBA1, DCLRE1C, SOX15, THUMPD1, ESYT3, CHAC1, TIMP3, SSB, ATG16L2, H1-3, MAFB, MYOF, PEX39, CP, ATAD3B, ANTKMT, SNX10, SERPINE1, FAN1, SDC4, RHOT2, TFAP2A, KLHDC7A, HNF4A, CSH2, PDE4DIP, SACK1D, TLE4, TIMM8A, LGALS3BP, DNAI3, WFDC2, TTC32, SERPINB9, TJP3, RAB24, MPC1, FGFBP2, YEATS2, NHLH2, IDS, PCDH17, RBL1, PROCR, NIBAN1, PMEL, VAMP1, SLC43A1, WBP1L, NECTIN4, FRZB, TRIM49D1, KRT15, DRC10, CLYBL, HOXA1, LGALS7, SULT1C4, MRPS6, MYL11, MCOLN1, DNMBP, TBXT, TOX, CHST15, FOSL2, APEX1, SP8, KCNN4, NDRG1, TMEM100, CPM, NEFL, ALDH1L2, SLC4A11, FAM117A, TRIM8, LDLRAD1, TYROBP, INO80D, PIP5KL1, RGCC, PHLDA2, LAPTM5, PSAPL1, NEDD9, CROT, H2AC13, BTBD19, TRIM43, RASSF4, LGALS7B, ADARB1, GABRA3, ST3GAL4, ANXA4, USP39, SFRP2, PPP1R13L, BHMT, TXNL1, ZNF214, TSPAN11, GDPD3, BEX4, C12orf76, AP2A1, ZCCHC24, SLC38A1, SLA2, EIF4H, DGKA, H2AC8, GATA3, DOCK2, STX8, PIGR, ADAMTS7, NUBP2, HSD17B7, ARSI, ALDH1A1, CSRP1, PHGDH, FHL1, B3GNT5, TMPRSS13, PGM2, C17orf58, GNPTG, CALD1, H4C16, TMEM35A, COL5A2, TRIB1, SPIRE2, PXDN, GNG11, CEP126, C21orf58, PASK, CXCL14, ANKIB1, DPYSL4, WNT6, PSTPIP2, TNFRSF12A, SLC50A1, EXOC7, WNT11, ITGB1BP2, GAL3ST4, TNFAIP6, PYCARD, MRPL49, ARL4C, COL1A1, MYBPC3, EZR, NEFH, EME1, ARHGAP45, GABRD, RHOB, CLDN1, DNAJC5, RAI2, DNAAF2, ZSWIM6, ARMCX3, NT5M, APOD, HSPA2, ALPP, EEF1A2, SLC29A1, ITGAL, CPE, DDIT4, ZNF786, FSTL1, RGS20, SLC33A2, ELP5, LBH, ZNF750, CD44, SLC35F1, CCDC85C, CLEC7A, HINT3, TEX22, NUAK2, USH1G, ITGB2, TNFAIP2, SYTL2, FOCAD, SLC25A19, SPP1, DDIT3, WFIKKN2, H2BC11, PCK2, HCAR3, HR, ALPK3, SYNGR1, ZSCAN4, SNAP25, MAP7D1, GPRC5A, EVPL, VASN, TMEM54, LAMB3, TP53INP1, PAG1, S100A3, SERTAD1, TRPM4, CDX1, SDC2, IL1A, GM2A, MYPN, TUBA1C, TBC1D23, PTCHD4, CPXM2, PRCD, TSPAN17, CMBL, PSAT1, TRIB3, MYO6, PLXNA4, EFNA1, CPAMD8, PDHX, PITX3, TPM2, PALB2, H4C3, IL32, DNAJC17, RAB36, CARS1, PLD1, GSG1L, RDM1, TRPV4, VPS37C, LIX1L, SKA3, SLC2A1, FUT1, SLC2A14, SCGB3A2, TBX5, GREM1, SIL1, TMEM129, ATP6V0A4, H2AC14, INO80E, GDNF, ELAPOR1, SLC38A5, KITLG, MINDY4B, SMYD2, TWIST1, COPS7A, TRIM64B, G6PC3, SPOUT1, CXorf49B, KGD4, CCN2, NPPB, ELOVL3, TNFRSF21, ERBIN, PACS1, RND3, RPS6KA1, GRK2, PDGFA, HNRNPA2B1, FOXD1, JAM3, POFUT4, NKAIN4, IFIT3, GH2, FOXI3, C19orf85, ATP5MC2, SDC1, PRPF40B, IGFBP4, STK25, GJB4, TRIM36, TADA2A, COL7A1, MOV10, GNA14, SIGLEC5, CRIP1, NACAD, P2RY2, CTDSP1, PRNP, ACSM3, CEL, CAPNS1, PARVA, COX18, WDTC1, TTYH2, NEXN
Column: 41416_2023_2247_MOESM3_ESM.xlsx-1_2102EP_CP-ext_gene
Caption: 1c. A complete list is provided in Supplementary Fig. S4 and Supplementary Data Set **S1**  Supplementary Data Set

Genes (742): MICALL1, SOX21, CASP9, ALCAM, HHIP, SOX15, NATD1, NUDT7, LRAT, ATF7IP, DHRS2, ASPHD1, MXRA7, SOX2, CDKN1B, FAM110B, KCNK9, GAS2L1, ABCA3, RUNX3, POLI, TACC2, ARHGEF10L, LAPTM5, CMBL, CSNK1G1, ATF5, CSH1, YAF2, MCM6, FGD4, TRIM14, SLITRK4, GSTZ1, MPV17L2, SLCO5A1, PRSS23, THG1L, AHNAK, PPP2R2C, COL9A3, ZFP69B, VDAC3, SDC4, SLC38A1, CLEC11A, NPTX2, CBR4, SOCS3, HOXB7, FGF19, TSACC, PLXDC1, PPP1R13L, C6orf89, S100A3, CFAP263, TOX3, KITLG, PIPOX, ADA2, TNIK, CD151, ZNF580, SOCS1, AKAP5, ADA, ADAMTS1, ARHGAP30, HOXA9, USP3, CBFB, JCAD, MTSS2, SPANXC, PTCHD4, HAGH, GDF3, TCF7L1, NRL, PLEKHH3, MIXL1, RAB39B, PARP8, C3, ZNF599, RGCC, BTG2, FBLN5, PDZRN3, POLR3B, EPS8L2, KANK4, PTPN5, PHGDH, RGS16, TM7SF3, SOHLH2, ZC3H12A, KCNC4, FBXO36, HRK, RYR1, SGTB, ADD2, TRIM56, OTX1, SRSF9, C13orf42, SLC43A1, KCNS1, DSP, STC2, ZNF875, RBM20, TSLIG3C, BBC3, WT1, RNF39, MMP14, CD44, SLC22A2, CKLF, DRAXIN, SEPTIN6, PLK2, CUX1, FAM124B, ELFN2, IRAK3, JMJD7, LGALS7B, BRINP1, FDXR, ODC1, DPP3, PRRT3, PRNP, BUB3, PLEKHG3, NEFL, PNMA2, NKD1, MEPCE, SECTM1, IER3, TUBB4B, FRZB, TMEM266, FBN2, RNFT2, AASS, MAML3, CCDC92, FBLL1, SIX1, PLK1, VAT1L, PIF1, ASS1, CAPN13, SLC1A5, NQO1, TMEM40, GTPBP3, ANK1, CDK12, F12, VMA22, BACE2, SYN3, CAV1, CD74, H1-10, EMC2, IAH1, MMP2, RHOC, RBM3, KIFC1, UNC13A, ALKBH2, H1-0, SOX3, CARS1, WWC1, TRPV4, COL1A1, LGALS1, SARS1, H4C8, CACNA2D2, ELOVL5, TREML1, GPR161, XYLT1, AXL, LNP1, MED16, GJA5, NOS2, PRUNE2, PROM2, CCN1, ZNF385A, H2AC8, SHE, PLA2G3, TMEM215, RETSAT, COL17A1, TRABD, INHBE, SALL3, ZNF717, ISYNA1, H2AC25, PPY, COL1A2, ZFAND1, SERPINE1, PTGES, OVOL1, LGALS7, ZIC3, ST6GALNAC3, CLASP2, KRT81, GYPC, ZNF729, MSX1, ECPAS, NKG7, TRIB3, ZMAT3, HOXA3, SOST, MECR, SLC52A1, HES2, LY6E, HS3ST3A1, SLC6A9, AGA, SP8, ARPC4, DENND2B, SP6, EPAS1, S100A4, ARL4C, CLDN1, GAD2, PSRC1, NCK1, BEX5, TTLL4, CLDN4, ZNF79, ANKS6, NEXN, HLA-G, APCDD1L, MATN1, PORCN, HSPB9, TKT, SNX11, CRLF1, NUAK1, RIN3, MYBPC3, MAFB, TIGIT, DMC1, SEPTIN2, ITGB8, MSX2, SMIM10, CHPF, FGL1, TLCD2, C9orf40, WHRN, DUT, BEST1, LRRN1, GAS2L3, NTMT1, GBX2, SLFN12, GPR87, GPRC5A, WLS, OLAH, MICAL3, G2E3, MOV10, UQCC5, TBXT, MDM2, GRB10, WFS1, DRAM1, PLXND1, TRDN, LHFPL1, TGFBR3, LOXL3, SPOCD1, BDKRB2, ARSI, MEIOB, HOXA11, SERPINB5, ACOXL, VBP1, ARID3B, LY6K, CACNA1B, CMIP, DNMT3L, EIF4EBP1, MCAM, NIBAN2, SMDT1, RMND5B, TRIAP1, SERPINB6, TDRD7, FUT1, EFHD1, FBXL20, PHETA1, UNC119B, H1-2, HNF4A, SUN3, CSPG4, SAPCD2, KCND1, DOCK9, RNF150, SERTAD1, NHSL3, SOX9, KIF18A, FTL, TPST2, TSHZ3, PRTG, MYRF, MRGPRF, GARS1, DMAC1, C8orf33, RFTN1, SLC33A2, JUND, CSH2, HPD, GRHL3, AGK, LMBRD2, RAB7A, PSAT1, ANXA11, UVRAG, SCG3, HRAS, SUGCT, NUAK2, GJC1, GDF7, MICALL2, C19orf85, HIVEP3, ECM1, PIP5KL1, SRXN1, H1-3, ZSCAN10, AJM1, HMMR, LASP1NB, ERVV-2, MAL2, FOXD1, ZXDB, GLIPR1L1, SERGEF, MRS2, FGFRL1, TTC19, B3GAT1, IER5L, MYO10, CDKN2B, RUMY4, DOC2B, BMP7, CCDC172, ZNF208, PECAM1, ETV1, COL7A1, DUSP5, WFDC2, AGAP1, MAF1, PHLDA2, GAD1, UNC5A, RUMY3, RAP2B, NIBAN1, KHNYN, FETUB, IMPDH1, TEAD3, OXCT1, DNAH8, MT1E, HLA-A, IL21R, CCAR2, HSF1, CA11, SLC6A17, KRCC1, CEL, TOX, GDAP1L1, BRICD5, AMPH, SYNPO2, RARG, PSTPIP2, TRAF4, NUTF2, TXNDC12, SALL1, BRMS1, PLEKHA7, KIF1A, CDC42BPG, WASF3, EGFL6, PYCR1, RASSF1, ANXA3, PLA2G4D, PDE4D, TSKU, MCHR1, PGRMC1, PTTG1, ST3GAL1, LRFN5, OTX2, CCNA1, UFD1, PSPH, TREM2, SLC6A6, SUPT7L, ELK3, GH2, ARF1, PDZD4, ALX4, BMF, HMGCL, ARHGAP40, AURKA, ICOSLG, NOVA2, GXYLT1, FLNC, TACR1, CPO, SMIM32, GLTP, CCND1, CEND1, TLE2, PRKCB, ARG2, CFAP144, FOXO6, PRICKLE1, LIMCH1, TIMP3, S100A2, SMAD6, CXCL12, RDH12, CADM1, S100A6, ZNF90, TTC39B, SP5, IGSF21, FGF1, OBSCN, CPE, GRIP2, S100A14, NKX1-2, RBM18, ZMYM2, HHIPL1, FAM131A, TLCD3B, STXBP4, KCNN4, H2AJ, SCAMP4, NUPR1, MAP2, KIF20A, TMEM81, MYO1F, SKAP2, KLF15, KLRG2, TTC21B, SHISAL1, KIFC3, WSB1, SH3BP5L, SLC4A11, RUNX1, TMEM201, TXNIP, KIRREL2, LINGO2, IL11, VWCE, RPL3L, ZNF273, DCAF12L2, USP44, UGT3A1, NDC80, TCEA3, CHAC1, SFN, ZNF362, PLCE1, TXLNA, BST2, DUSP9, BTG3, GPR160, LHX1, TRIML2, TRIP6, AMIGO2, NUBPL, FNDC10, FNDC5, HAND1, NECAB1, FYN, LZTS3, PROCR, SELENOM, DGKA, TUBE1, UBE2Z, TP53I3, STRADB, GSR, SLC19A3, MBLAC2, DHTKD1, DHX32, TNFSF15, UFL1, LYRM2, ADRB1, ZNF865, ACTA2, ATP8A2, KRT17, RFLNB, POU2F3, FOSL2, TPRG1L, SHMT2, DLK1, DDIT3, S100A16, TSC22D3, TP53INP1, HSPA1L, KRT8, CGN, PRPF40B, EPHB3, EPHA2, TNFRSF10A, CD55, TSPAN11, SLC30A6, EME1, FOSL1, IPCEF1, TMEM18, NR2C2AP, NHLH2, GTPBP1, CD177, CLEC4D, SLC7A11, PRSS8, ACKR3, GDF15, RSL24D1, HOXA1, GSTO2, CSF1, SUSD6, F2RL2, TARS1, NDUFA10, POU3F1, AOC3, CD3D, KDM4A, TSEN34, ATP6V0A4, KIAA0319L, GABBR2, LAMC3, TUBA1C, SCGB3A2, SH2B1, PDLIM1, DNAJB1, RUBCNL, CACNB2, CDX2, CACNA2D3, TLE4, ULBP1, ALPG, PHLDA3, ZNF460, RPL10L, SRP68, NECTIN4, C4orf33, TMEM154, ZYX, MED22, LYPD1, FOXD2, DNAJA3, ZDHHC24, ZFP36L2, AUTS2, BCAR1, PLEKHH1, KRT18, TNS4, SMIM10L2A, CHST15, PRR15, GPR20, NT5C2, THRB, HOXC10, DEPDC1, AKT2, ANKRD33B, DPPA4, PLXNB2, RRAD, DRC10, MYBPC2, DNAJC25, DCAF11, SCARB1, SYNGR1, SMARCA2, WNT7A, MTHFD2, HOXB5, RETREG2, GSDMB, AP5B1, CACNG7, DNAJB7, TNFRSF10D, UBASH3B, TMUB2, SLC2A3, ZNF124, CHRD, PPFIA3, DPYSL3, MB, CBX4, SBSPON, TBC1D15, ZIC2, SLC7A1, ITPRIPL2, SLC2A1, RNF19B, APELA, NEUROG1, DGCR8, SPATA18, YBX2, ARID3A, ID3, TTN, LYRM1, TNFSF9, PRELID1, DPP6, HOXD13, SEC24D, HES1, LRRC15, SKIDA1, EFNB1, WIPF2, EPOP, PLEKHF1, DDIT4, CCBE1, FAM171B, RHOB, SDC1, ANKRD9, P4HB, ASNS, CC2D2A
Column: 41416_2023_2247_MOESM3_ESM.xlsx-2_2102EP_MLN-ens_gene
Caption: 1c. A complete list is provided in Supplementary Fig. S4 and Supplementary Data Set **S1**  Supplementary Data Set

Genes (739): PROCR, ANKS6, TREML1, RARG, TRDN, SLC7A1, GLIPR1L1, H2AJ, TXNIP, ZFAND1, CBX4, TRAF4, NOVA2, SALL1, NECAB1, CD177, CDX2, TKT, PLEKHH3, CRLF1, MT1E, PLK1, JMJD7, THG1L, DRC10, DRAM1, UFL1, DNAH8, KRT8, ZDHHC24, KLF15, OVOL1, HOXA1, SCAMP4, EPAS1, SDC1, CLDN4, PYCR1, NATD1, STC2, H4C8, NPTX2, SOCS3, ADA, LGALS1, SUSD6, NIBAN1, GAS2L3, LAMC3, TUBA1C, COL7A1, PRRT3, CCN1, AUTS2, TLCD3B, ANXA11, DDIT4, MRS2, ODC1, RNF39, WT1, JUND, TTN, SPATA18, IGSF21, FOXD1, TCF7L1, TACC2, INHBE, GSDMB, PPY, PSTPIP2, CXCL12, COL9A3, WWC1, SERPINE1, WHRN, ZNF208, CD44, TNFRSF10A, EIF4EBP1, POLR3B, SLC4A11, SLC7A11, SUN3, SERPINB6, GAD1, LRFN5, SLC6A17, AMPH, DCAF11, LRRC15, UFD1, NUPR1, ALKBH2, WLS, TSHZ3, VAT1L, ARPC4, LNP1, CCAR2, BACE2, CCBE1, SECTM1, ZC3H12A, SUPT7L, PRPF40B, FBN2, PLK2, FOXO6, FRZB, RDH12, AJM1, DLK1, TMEM266, NDC80, SP5, HSPA1L, PGRMC1, GSR, TUBB4B, RFLNB, KCNS1, CLASP2, MYO1F, CSNK1G1, ZNF599, RBM20, SYN3, TXNDC12, LGALS7, ADAMTS1, ELK3, ZNF362, BTG2, IER5L, RMND5B, SOX3, TREM2, APCDD1L, BRICD5, SRXN1, TPRG1L, MRGPRF, SMIM10L2A, SELENOM, C4orf33, CPE, SOX15, ARID3A, TPST2, RBM3, ECM1, F12, MICAL3, GDF7, NT5C2, RETREG2, C19orf85, OBSCN, SLC33A2, HOXC10, IER3, PLA2G3, BDKRB2, EPS8L2, LGALS7B, GTPBP1, TXLNA, PORCN, ACKR3, TLCD2, C8orf33, ASNS, CCND1, LHX1, ASPHD1, KIAA0319L, TRIML2, SLC6A9, ITGB8, ARL4C, BEX5, FNDC5, BCAR1, MMP2, ANKRD9, AP5B1, ZFP69B, PLEKHH1, ZNF79, RUBCNL, ADA2, H2AC8, CACNA2D3, SHMT2, TBC1D15, PHETA1, ZFP36L2, EME1, FTL, HOXB5, MOV10, RFTN1, COL17A1, GRB10, HAND1, FAM110B, SLC30A6, MPV17L2, BST2, MMP14, HAGH, XYLT1, CLEC4D, CARS1, VDAC3, GPR161, KRT81, NUTF2, CFAP263, HHIP, PDE4D, UNC13A, TSACC, CEL, SCG3, VBP1, LRAT, PLXND1, ALPG, DENND2B, H2AC25, TRIM14, RYR1, TRABD, ZNF717, FOXD2, AURKA, DGCR8, PRICKLE1, HIVEP3, NUAK1, FAM171B, S100A14, SLC6A6, DGKA, P4HB, MAL2, ALCAM, STRADB, RSL24D1, RNFT2, SFN, ZXDB, AGK, KITLG, BTG3, NHSL3, HOXA11, SERPINB5, S100A3, B3GAT1, DPYSL3, ADRB1, PIP5KL1, HOXA9, RUMY3, HNF4A, ECPAS, C3, ZNF580, CHAC1, MTSS2, FOSL2, RETSAT, GDF3, TRIB3, HES1, TP53I3, NKX1-2, TNFSF15, GSTO2, RAP2B, SYNPO2, RUNX1, SOST, CA11, ACTA2, G2E3, DHRS2, HSPB9, FBXL20, JCAD, SEC24D, ELOVL5, FBLL1, SLC2A1, DUSP5, DNAJB7, WFS1, PDLIM1, ETV1, PSRC1, MECR, KDM4A, DOC2B, GPR20, PHGDH, SLC22A2, IL11, POU3F1, LZTS3, LIMCH1, MICALL2, CDC42BPG, TEAD3, PRR15, NCK1, ATF7IP, ZNF875, BEST1, MBLAC2, EGFL6, ANKRD33B, DDIT3, SERTAD1, UQCC5, DCAF12L2, FOSL1, PROM2, PECAM1, PSPH, MATN1, LASP1NB, GJA5, H1-2, ARG2, KIF20A, BRINP1, MED22, SOX2, ALX4, LYRM2, EPHA2, RRAD, HLA-A, DPP6, NUAK2, SRP68, CUX1, ATP6V0A4, TMEM81, GBX2, PDZRN3, LINGO2, COL1A1, TRIP6, SOX21, POU2F3, SH2B1, KANK4, VMA22, ACOXL, HOXD13, PLEKHG3, HHIPL1, S100A2, LOXL3, RAB7A, ZNF124, CAV1, UBE2Z, SLC52A1, NKG7, TIMP3, CD74, ZNF90, UBASH3B, TMUB2, TTC19, GXYLT1, IMPDH1, NEFL, CLEC11A, EMC2, OXCT1, UNC5A, HOXB7, TSC22D3, KCND1, NUDT7, KIRREL2, FLNC, NDUFA10, SPANXC, CD151, NTMT1, CACNA1B, AGA, PHLDA3, TLE2, TCEA3, RUMY4, SNX11, MB, LHFPL1, NEXN, SKIDA1, TSKU, SHISAL1, GJC1, KIF1A, SDC4, MCHR1, SALL3, PRTG, PSAT1, FNDC10, GDF15, CEND1, TSPAN11, ISYNA1, MAP2, DMC1, CCDC172, TOX, UNC119B, CHRD, PIF1, NHLH2, SLC1A5, ARSI, DNAJB1, KCNK9, ARF1, OTX2, MYRF, WIPF2, ZNF865, NRL, MAF1, CFAP144, DSP, S100A16, C6orf89, TNIK, NQO1, TM7SF3, CLDN1, WSB1, GPRC5A, CASP9, FBXO36, MTHFD2, MT-ND1, IPCEF1, SMIM32, IRAK3, EFNB1, HMMR, BUB3, SP8, ARHGAP30, MSX2, PLXDC1, DPPA4, ZIC3, TRIAP1, GTPBP3, SIX1, PPP2R2C, KCNC4, KIFC1, ZNF460, SLC19A3, SRSF9, SOHLH2, CBFB, CAPN13, MXRA7, RHOC, TMEM18, LY6K, CHPF, DOCK9, CSF1, ULBP1, SH3BP5L, KCNN4, DHX32, SOCS1, SAPCD2, SLFN12, H1-0, CPO, SMAD6, RNF19B, FBLN5, TMEM215, LY6E, DPP3, S100A4, CDKN2B, GPR87, MAML3, CCDC92, PPP1R13L, RGS16, MYBPC3, HS3ST3A1, AXL, CD55, NIBAN2, AKT2, FGF19, DEPDC1, PPFIA3, MIXL1, MYBPC2, KIF18A, MEIOB, ABCA3, KIFC3, TTLL4, GLTP, PLXNB2, H1-3, KRT18, PTTG1, BMF, GABBR2, NCOR2, SGTB, PRKCB, KRCC1, RNF150, TNFSF9, GYPC, FGF1, TLE4, SBSPON, DNAJC25, CSH1, COL1A2, PTCHD4, DHTKD1, SKAP2, USP44, NEUROG1, LMBRD2, H1-10, HPD, KLRG2, WFDC2, FETUB, WASF3, TMEM154, RPL10L, ID3, TUBE1, APELA, SLC43A1, PNMA2, DNMT3L, SMIM10, HOXA3, LRRN1, TP53INP1, ZNF729, LYRM1, CD3D, SP6, TRPV4, STXBP4, SUGCT, YBX2, ZNF273, NECTIN4, NKD1, SLC38A1, CSPG4, PLCE1, TTC39B, AHNAK, GAS2L1, TOX3, CCNA1, NOS2, ZYX, VWCE, SERGEF, SHE, POLI, SLC2A3, SYNGR1, TNFRSF10D, PTPN5, MAFB, FAM131A, MED16, CDK12, SCARB1, LAPTM5, RASSF1, EPHB3, FUT1, BBC3, RGCC, SCGB3A2, RUNX3, AMIGO2, UVRAG, MICALL1, LYPD1, TNS4, PRSS23, RAB39B, CDKN1B, AKAP5, PRSS8, HLA-G, CACNG7, S100A6, ADD2, CGN, GDAP1L1, ASS1, MCM6, TIGIT, HMGCL, TARS1, ST3GAL1, ZSCAN10, GH2, NR2C2AP, PLEKHA7, SLITRK4, PTGES, RHOB, TTC21B, EFHD1, HRAS, MDM2, NUBPL, ZIC2, CMIP, KHNYN, ARID3B, GRHL3, ATP8A2, MEPCE, DMAC1, CMBL, FDXR, CBR4, OTX1, CHST15, FGL1, ST6GALNAC3, RPL3L, ZMAT3, GSTZ1, PIPOX, ANK1, PRELID1, UGT3A1, RBM18, FAM124B, C13orf42, TBXT, HSF1, CADM1, ARHGAP40, ERVV-2, PRUNE2, OLAH, TGFBR3, PLA2G4D, CKLF, TRIM56, GRIP2, FGFRL1, SPOCD1, HES2, F2RL2, FYN, MSX1, CSH2, CACNA2D2, ZNF385A, GAD2, IL21R, CACNB2, HRK, PARP8, AASS, SMARCA2, IAH1, FGD4, DUT, YAF2, EPOP, ZMYM2, ELFN2, KRT17, PHLDA2, SOX9, C9orf40, ICOSLG, BRMS1, CC2D2A, PDZD4, MYO10, ITPRIPL2, AOC3, TMEM40, SLCO5A1, ANXA3, PRNP, RIN3, SMDT1, SEPTIN6, DRAXIN, BMP7, GPR160, DNAJA3, WNT7A, TACR1, TSLIG3C, TMEM201, DUSP9, ARHGEF10L, TDRD7, THRB, ATF5, TSEN34, AGAP1, PLEKHF1
Column: 41416_2023_2247_MOESM3_ESM.xlsx-2_2102EP_MLN-ext_gene
Caption: 1c. A complete list is provided in Supplementary Fig. S4 and Supplementary Data Set **S1**  Supplementary Data Set

Paper: PMC10241889 (part 1 of 3)
